Paper: PMC5530849
Source: Rummagene, which extracts columns of genes from supplementary tables. Genes are given as human symbols even where the study used another organism, and not in the table's order.

Column: ott-10-3591.nxml--Upregulated_DEGs
Caption: calculating, a total of 46 hub genes were identified with the degree of >10 (**Table 4**)  Hub genes in the PPI networkPSMD1SYKTNFSF10ETS1PCCACD44NMUSERPINH1CA2BBS10
Genes (9): DUSP5, CD55, HSPA6, ZFAND2A, KRT6A, CXCL8, GABARAPL1, ADM, NCF2

Column: ott-10-3591.nxml--Unnamed_3
Caption: calculating, a total of 46 hub genes were identified with the degree of >10 (**Table 4**)  Hub genes in the PPI networkPSMD1SYKTNFSF10ETS1PCCACD44NMUSERPINH1CA2BBS10
Genes (9): LGR5, TSTD1, APCDD1, KRT40, INHBE, FAM3B, TFF3, ASPSCR1, FGF3

Column: ott-10-3591.nxml--Node
Caption: calculating, a total of 46 hub genes were identified with the degree of >10 (**Table 4**)  Hub genes in the PPI networkPSMD1SYKTNFSF10ETS1PCCACD44NMUSERPINH1CA2BBS10
Genes (12): JUN, HMOX1, TP53, ISG15, FOS, ATF3, CDKN1A, BMP4, HSPA5, TSPO, DECR1, ITGA2

Column: ott-10-3591.nxml--Node_1
Caption: calculating, a total of 46 hub genes were identified with the degree of >10 (**Table 4**)  Hub genes in the PPI networkPSMD1SYKTNFSF10ETS1PCCACD44NMUSERPINH1CA2BBS10
Genes (12): HSPH1, KRT16, PSMD2, HSPA6, GADD45A, HADH, ANXA1, DNAJB1, CXCL8, MYB, FOSL1, CDC25A

Column: ott-10-3591.nxml--Node_2
Caption: calculating, a total of 46 hub genes were identified with the degree of >10 (**Table 4**)  Hub genes in the PPI networkPSMD1SYKTNFSF10ETS1PCCACD44NMUSERPINH1CA2BBS10
Genes (12): THNSL1, DDIT3, ITPR1, HSPA2, RASSF1, HDAC4, SGK1, BAG3, DUSP1, TUBB2A, PSMD12, SFN

Column: ott-10-3591.nxml--Node_3
Caption: calculating, a total of 46 hub genes were identified with the degree of >10 (**Table 4**)  Hub genes in the PPI networkPSMD1SYKTNFSF10ETS1PCCACD44NMUSERPINH1CA2BBS10
Genes (10): PSMD1, CD44, CA2, SERPINH1, NMU, SYK, PCCA, BBS10, TNFSF10, ETS1
